Paper: PMC10644551 (part 2 of 2)
Gene lists read by software from the paper's tables and supplementary files (Rummagene). Names were converted to human gene symbols, whatever the organism studied; row order is not kept.

Column: 12915_2023_1761_MOESM1_ESM.xlsx-Table_S10a-Unnamed_10
Genes (1891): AACS, AAK1, AASDH, ABCA1, ABCA2, ABCB7, ABCD2, ABCE1, ABCF1, ABCG2, ABCG4, ABHD4, ABHD8, ABI1, ABI2, ABI3, ACAA1, ACACA, ACADL, ACAP2, ACAP3, ACER2, ACOT4, ACOT9, ACOX1, ACSL3, ACVR1, ACY1, ADAP1, ADARB2, ADCY2, ADCY3, ADCY5, ADCY7, ADCY9, ADD2, ADHFE1, ADK, ADRA2A, AGAP1, AGAP3, AGGF1, AGO1, AGO3, AGPS, AGR2, AGRN, AHR, AIFM3, AIMP1, AJAP1, AKAP6, ALG1, ALG11, ALG3, ALK, ALLC, ALYREF, AMPH, ANAPC10, ANAPC15, ANAPC16, ANAPC5, ANK1, ANK2, ANK3, ANO1, ANO3, ANO5, ANO7, ANXA11, ANXA13, AP1B1, AP1G1, AP2A1, AP3B2, AP3S1, AP5B1, AP5Z1, APBA1, APBB1, APBB3, APC, APC2, APEX1, APEX2, APLF, APLN, APLP1, APMAP, APOA1, APOH, AQP1, AQP11, AQR, ARAP3, ARCN1, ARF4, ARL4A, ARL5A, ARL6IP5, ARL8A, ARMC5, ARMC8, ARNT2, ARPC4, ARPIN, ARRB1, ARSB, ARSK, ASB12, ASB6, ASH1L, ASIC1, ASPNAT, ASTE1, ASTN1, ASTN2, ATAD2, ATAD5, ATF2, ATG12, ATG13, ATG2A, ATG4C, ATN1, ATOH1, ATOH8, ATP23, ATP5MG, ATP5PD, ATP6V0C, ATP6V1D, ATP6V1F, ATRN, AUP1, AURKAIP1, AXIN1, AXL, BACC1, BACH2, BAG1, BAG2, BAG4, BAG5, BAG6, BAHD1, BAZ1B, BAZ2A, BAZ2B, BBX, BCAM, BCAP31, BCAR3, BCAS3, BCAT1, BCL7A, BDNF, BEND5, BICD1, BICD2, BIN1, BIVM, BLM, BLMH, BLVRB, BMP2K, BMPR2, BNC1, BNC2, BOC, BOD1, BOLA2, BOLA3, BRD1, BRD3, BRD4, BRD7, BRD8, BRD9, BRPF3, BRSK1, BRSK2, BSN, BTAF1, BTBD1, BTBD6, BTF3, BUB3, BUD13, BUD23, BUD31, C12orf57, C1D, C1QL4, C5orf15, CAAP1, CABLES1, CABP2, CABP5, CABP7, CADM1, CADM2, CADM3, CALD1, CAMLG, CANX, CARTPT, CASD1, CASQ2, CBL, CBLN1, CBLN4, CBX2, CBX3, CBX6, CBX7, CBX8, CBY1, CCDC59, CCDC88A, CCDC9, CCL25, CCN1, CCND2, CCNG2, CCNH, CCNL1, CCNT2, CCPG1, CD226, CD247, CD276, CD302, CD80, CD81, CD82, CDC16, CDC23, CDC40, CDC42, CDC42BPA, CDC42EP1, CDC42EP2, CDC42EP3, CDH11, CDIP1, CDK1, CDK14, CDK16, CDK18, CDK19, CDK20, CDK5, CDK7, CDK8, CDK9, CDKN3, CDS2, CELF1, CELF2, CELF4, CELF5, CENPT, CEP19, CEP41, CEP57, CEP97, CEPT1, CERKL, CERS1, CERS2, CETN2, CGNL1, CHAC1, CHD3, CHD4, CHD5, CHD6, CHD7, CHD8, CHD9, CHEK2, CHGB, CHKA, CHMP6, CHMP7, CHST1, CHST2, CHTOP, CIAO2A, CIC, CILK1, CIRSR, CISH, CIZ1, CKAP5, CLCN2, CLCN3, CLIC1, CLIC4, CLIC6, CLINT1, CLIP1, CLIP3, CLK2, CLK4, CLMN, CLMP, CLPP, CLSTN1, CLSTN2, CLSTN3, CLU, CMIP, CNBP, CNDP1, CNIH2, CNIH4, CNNM1, CNNM3, CNNM4, CNOT1, COA7, COASY, COG3, COIL, COPS5, COPZ1, COQ6, CORO7, COX5A, COX5B, CPEB2, CPEB3, CPEB4, CPLX1, CPNE3, CPNE4, CPNE7, CPNE8, CPNE9, CPSF1, CPSF3, CPSF4, CPSF7, CPT2, CPVL, CRACD, CRBN, CRCP, CREB1, CREB3, CREG1, CRIM1, CRIP1, CRIP2, CRIPT, CRK, CRP, CRTC1, CSDC2, CSDE1, CSMD1, CSPG5, CSTF1, CSTF2, CTBP1, CTBP2, CTCF, CTIF, CTSA, CUL2, CUL5, CUX2, CWC22, CWC25, CWC27, CXXC5, CYLD, CYTH3, DAAM2, DACH2, DAD1, DAPK2, DAPK3, DCDC2, DCLK1, DCPS, DCTN1, DCUN1D1, DDB2, DDHD1, DDHD2, DDI2, DDOST, DDR2, DDX17, DDX24, DDX31, DDX3X, DDX41, DDX47, DDX5, DDX6, DEGS1, DEK, DENR, DGCR8, DGKD, DGKE, DGKH, DGKI, DGKZ, DHDDS, DHDH, DHRS3, DHRS4, DHX34, DHX36, DHX8, DIP2C, DLG4, DMAC2, DMAC2L, DNAJC19, DNM1L, DNM2, DNPH1, DOC2A, DOC2B, DOCK3, DOCK4, DPH2, DPH5, DPP10, DPP6, DPY30, DR1, DRG1, DRG2, DSCAM, DSCC1, DTWD1, DTWD2, DTX1, DTX4, DUS1L, DUS2, DUS3L, DUT, DVL3, DXO, DYSF, E4F1, EBF1, EBF3, EBP, EBPL, ECE2, ECH1, ECM1, EDC3, EDEM2, EDIL3, EDNRB, EEA1, EEF1A1, EEF1B2, EEF1G, EEF2, EFHD2, EFNA1, EFNA5, EFR3A, EFR3B, EGLN1, EGR1, EHBP1, EIF2A, EIF2D, EIF3D, EIF3F, EIF3G, EIF3H, EIF3I, EIF3K, EIF3L, EIF3M, ELAVL1, ELFN1, ELK1, ELL, ELMO2, ELOA, ELOB, ELOC, ELP5, EMC10, EMC3, EMC7, ENC1, ENPP1, ENPP2, ENSA, EPAS1, EPDR1, EPHA3, EPHA6, EPHA8, EPHB1, EPHB2, EPHB3, EPN1, EPN2, EPS15, EPS8, ERBB4, ERC2, ERCC4, ERH, ERI1, ERN1, ERVMER34-1, ESRRB, ETV1, ETV6, EVA1C, EVI5L, EXOC4, EXOC6, EXOC7, EXTL3, FABP7, FAIM2, FANCE, FARP1, FARP2, FAXC, FBLN1, FBXO2, FBXO21, FBXO3, FBXO41, FBXO8, FBXO9, FBXW4, FBXW8, FCHO2, FCRL3, FDX1, FEZ1, FGD1, FGD5, FGD6, FGF1, FGF12, FGF13, FGFR2, FGFR3, FGL2, FHIT, FHOD3, FIBIN, FICD, FIGN, FKBP2, FKBP3, FKBP4, FKBP5, FLI1, FLOT1, FLOT2, FLRT1, FLRT2, FMC1, FMN1, FMN2, FMNL2, FMR1, FNDC4, FNDC5, FNTB, FOS, FOSL2, FOXN2, FOXQ1, FREM1, FRG1, FRMD8, FRY, FSTL5, FYN, FYRD1, FZD2, FZD3, FZD6, FZR1, G3BP2, GAA, GAK, GALC, GALE, GALNS, GAN, GANAB, GAS6, GATB, GATD1, GATM, GBF1, GCSH, GDF11, GDPD2, GDPD5, GFI1B, GFOD1, GFOD2, GFRA1, GFRA2, GGA3, GGCT, GGT5, GHITM, GIT2, GKAP1, GLE1, GLRB, GLTP, GNA12, GNAI1, GNAI2, GNAO1, GNAQ, GNL3, GNL3L, GNPAT, GNPNAT1, GNPTG, GNS, GOLM2, GON4L, GPC1, GPC3, GPC6, GPHN, GPKOW, GPM6A, GPM6B, GPN2, GPN3, GPR17, GPR21, GPR3, GPR52, GPR55, GPR63, GPSM1, GPX1, GPX4, GRB10, GRIA1, GRIA2, GRIA3, GRIA4, GRID1, GRID2, GRIK1, GRIK3, GRIK4, GRINA, GRK4, GRK5, GRM1, GRM3, GRM4, GRM5, GRM7, GRM8, GRN, GRSF1, GSDME, GSK3A, GSK3B, GSKIP, GSTM3, GSTZ1, GTPBP4, GUF1, H2AX, H2AZ1, H2AZ2, HACD3, HACE1, HAT1, HAUS7, HCFC1, HCFC2, HCN1, HCN2, HCN4, HDAC8, HDC, HDDC2, HDDC3, HDX, HECW1, HECW2, HEG1, HELZ, HELZ2, HERC3, HES5, HES6, HEY1, HEYL, HIF1A, HINFP, HINT1, HIP1R, HIPK1, HIPK3, HK1, HLA-DMA, HLF, HM13, HMCES, HMCN1, HMGB1, HMGB2, HMGCL, HMGXB3, HNRNPC, HNRNPD, HNRNPL, HNRNPM, HOOK1, HSD17B10, HSPA9, HSPB1, HUNK, HYAL2, HYI, HYPK, IAH1, IER2, IFFO1, IFIH1, IFRD1, IFT80, IGBP1, IGF2, IGSF3, ILF2, ILF3, ILRUN, IMP3, IMP4, ING1, ING3, INSR, INTS9, IP6K1, IPMK, IPO11, IRS1, IRS2, IRX3, ISCU, ISLR2, ISOC2, ITFG2, ITM2B, ITPR2, ITSN1, ITSN2, IWS1, JAM3, JAZF1, JCAD, JDP2, JKAMP, JPH3, JUN, JUND, KALRN, KANK1, KANK4, KAT2B, KAT5, KAT8, KCMF1, KCNA1, KCNA2, KCNA4, KCNA5, KCNB1, KCNC1, KCNC4, KCND1, KCNG3, KCNG4, KCNH5, KCNJ3, KCNJ8, KCNK1, KCNK6, KCNQ3, KCNT1, KCTD2, KCTD3, KCTD7, KDM1B, KDM2A, KDM2B, KDM3B, KDM5C, KDM8, KEAP1, KHDC4, KIAA1217, KIF1A, KIF1B, KIF1C, KIF23, KIF2C, KIF5A, KIF5C, KIFC3, KITLG, KIZ, KLC1, KLF11, KLF13, KLF3, KLF5, KMT2D, KPNB1, KRI1, KSR2, KTI12, L1CAM, LACTB, LAMP2, LASP1, LAT2, LCE1B, LENG1, LETM1, LFNG, LGI1, LGI2, LGMN, LHX1, LIFR, LIMD1, LIME1, LIMK1, LIN37, LIN54, LIN7B, LIN7C, LIPT2, LMLN, LMO1, LMTK1, LMTK2, LMX1A, LNX2, LOXL1, LPAR1, LPIN1, LRBA, LRCH3, LRP1, LRP3, LRP8, LRRC4, LRRC7, LRRN1, LRTM2, LSAMP, LSG1, LSM1, LSM10, LSM4, LSM5, LSM7, LUC7L, LUZP1, LUZP2, LYL1, LYPD1, LYRM1, LZIC, LZTR1, LZTS2, LZTS3, MAF, MAF1, MAFG, MAIP1, MANF, MAP1B, MAP2, MAP4, MAPDA, MAPK8IP1, MAPK8IP2, MAPK8IP3, MAPKAP1, MAPT, MARF1, MARK1, MARK2, MARK4, MAST2, MAST3, MAT2B, MAU2, MAZ, MBD3, MBD4, MBNL1, MBNL3, MBP, MCAM, MCCC1, MCCC2, MCF2, MCF2L, MCL1, MCRS1, MCTP1, MCTS1, MCU, MDGA2, MECP2, MED1, MED11, MED15, MED22, MED24, MED25, MED28, MED31, MED4, MED7, MEDAG, MEF2C, MEF2D, MEIS1, MEIS2, MEPCE, MEST, MEX3C, MFN1, MFN2, MGAT1, MGAT2, MGAT3, MGLL, MGRN1, MGST3, MIB1, MIB2, MICOS13, MID2, MIF, MINK1, MKLN1, MKRN2, MLC1, MLST8, MMAA, MMAB, MMEL1, MMP15, MMP24, MMRN2, MN1, MOB2, MOCS3, MOSMO, MPDZ, MPP2, MPP3, MPZL1, MPZL2, MRC1, MRC2, MRI1, MROH1, MRPL58, MSI2, MSMO1, MT-CYB, MTA2, MTCL1, MTFR1, MTMR4, MTMR6, MTMR7, MTMR9, MTO1, MTX1, MUL1, MUS81, MYC, MYCN, MYH10, MYH11, MYH9, MYL6, MYL9, MYLK, MYO10, MYO16, MYO1B, MYO1C, MYO1D, MYO5A, MYOC, MYT1, MYT1L, MYZAP, NAA10, NAA38, NAA40, NACA, NACC1, NACC2, NADK, NAGK, NAIF1, NALCN, NAMPT, NAT8, NAV1, NBEA, NBR1, NCAM1, NCAM2, NCAN, NCBP2, NCKAP1L, NCOA2, NCOA3, NCOA5, NCOA6, NCOR2, NCS1, NDE1, NDNF, NDRG1, NDRG2, NDRG4, NEBL, NEFH, NEFL, NEGR1, NEIL1, NEK7, NELFB, NELFE, NELL1, NETO1, NF1, NFASC, NFAT5, NFIX, NFKB1, NFRKB, NFS1, NFYB, NFYC, NGEF, NGRN, NHLH2, NHP2, NIM1K, NIP7, NIPA2, NKAPL, NKTR, NLGN1, NLGN3, NLK, NLRC3, NLRP1, NLRP4, NLRP6, NMD3, NMT1, NMT2, NOB1, NOC2L, NOC3L, NOC4L, NOL11, NOL12, NOL7, NONO, NOP2, NOP53, NOP56, NOP58, NOS1, NOSIP, NOVA1, NPAS3, NPC1, NPL, NPM1, NPR2, NPRL3, NPTN, NPTX1, NPTX2, NPY1R, NR2F6, NR3C1, NRBP2, NRCAM, NRG1, NRG2, NRIP3, NRN1, NRP2, NRSN1, NSA2, NSD1, NSD3, NSF, NSG1, NSG2, NSMCE3, NSRP1, NTM, NTRK2, NTRK3, NUB1, NUBPL, NUCB2, NUDT21, NUP54, NUTF2, NXPH1, NXPH2, NXT2, OGA, OLFM1, OLFM2, OLFM3, OMG, ONECUT1, OPA1, OPA3, OPCML, OPHN1, OPN4, OSBP2, OSCP1, OSER1, OVCA2, OXR1, OXSR1, P4HA2, P4HTM, PABPC1, PABPC3, PABPN1, PACS1, PACS2, PAF1, PAFAH1B1, PAGR1, PAK2, PALD1, PALM, PALM2AKAP2, PAM16, PAN2, PANK2, PAQR7, PARD6B, PARK7, PARL, PARP4, PARP6, PATJ, PATL1, PBDC1, PBRM1, PBX1, PCDH1, PCDH7, PCF11, PCGF2, PCGF3, PCLO, PCSK7, PDCD6, PDCL3, PDE1C, PDE3A, PDE4A, PDE4D, PDE6A, PDE7A, PDE8B, PDGFA, PDP2, PDPK1, PEA15, PECR, PELI2, PERP, PEX10, PEX5, PFDN1, PFDN2, PFDN4, PFDN6, PGAM1, PGAM5, PGAP1, PGBD4, PGBD5, PGM3, PHC3, PHEX, PHF14, PHF20, PHF5A, PHF6, PHGDH, PI16, PI4KA, PI4KB, PIAS1, PIF1, PIGA, PIGB, PIGH, PIGK, PIGM, PIGR, PIGS, PIGT, PIK3R2, PIN1, PIN4, PKP1, PKP4, PLCB4, PLCL1, PLCL2, PLD5, PLEC, PLEK, PLIN2, PLPP2, PMCH, PMS2, PMVK, PNKD, PNO1, PNOC, PODXL, POLH, POLR1C, POLR1E, POLR1G, POLR2A, POLR2B, POLR2D, POLR3D, POLR3G, POMP, POMT2, POP1, POP7, PPIB, PPID, PPIF, PPIG, PPIL1, PPIL3, PPIP5K1, PPM1A, PPM1B, PPM1E, PPM1G, PPM1H, PPM1K, PPME1, PPP1R12B, PPP2R1A, PPP4R4, PPP6R2, PPWD1, PRCC, PRDM4, PRDM8, PRDM9, PRDX4, PREX1, PRG4, PRORP, PRPF18, PRR18, PRRT2, PRRT3, PRRT4, PSCA, PSD, PSENEN, PSMD4, PSMD6, PSMD7, PSME1, PSME3, PSMG1, PSMG3, PSTK, PTEN, PTGR3, PTH, PTPRB, PTPRD, PTPRF, PTPRG, PTPRK, PTPRM, PTPRN, PTPRO, PTPRR, PTPRS, PTPRT, PTS, PUM1, PUM2, PUS10, PUS7, PWP2, PXK, PYGO2, QSOX1, RAB14, RAB24, RAB2A, RAB30, RAB32, RAB37, RAB3A, RAB3D, RAB4A, RAB5A, RAB6B, RAD54L2, RADX, RAI1, RAI2, RALA, RALYL, RAMP1, RAN, RANGRF, RAP1GDS1, RAP2A, RAPH1, RASA3, RASD1, RBBP6, RBKS, RBL2, RBM10, RBM14, RBM17, RBM20, RBM25, RBM26, RBM28, RBM39, RBM41, RBM42, RBM5, RBM7, RBM8A, RBMX, RBPJ, RBPMS, RBX1, RC3H2, RCAN2, RCCD1, RCL1, RCOR1, RDH14, REEP6, RELCH, RELL1, RELN, REM2, RERGL, RFC3, RFC4, RFNG, RFTN1, RFX1, RFX3, RFX4, RFX5, RGL1, RGP1, RGS11, RGS5, RHEB, RHOQ, RHOU, RHPN2, RIMS1, RIMS2, RINT1, RIOK1, RMND1, RNASE8, RND1, RNF141, RNF24, RNF25, RNF31, RNF4, RNF44, RNF8, RNPC3, RO60, ROBO1, ROBO3, RORB, RP9, RPAP3, RPL14, RPP25, RPP30, RPRD2, RPS4X, RRP1B, RRP7A, RRS1, RSF1, RSL24D1, RSPH3, RSRC1, RSRC2, RTCA, RTKN, RTN4R, RUNDC1, RUSC1, RWDD1, RWDD4, RYR3, S100B, S1PR2, S1PR3, SALL3, SAMD8, SAP18, SART3, SAXO6, SBK1, SCAF4, SCAI, SCG2, SCLT1, SCML2, SCN1B, SCN2A, SCN2B, SCN3A, SCN4B, SCN8A, SCP2, SCRIB, SCRN3, SCX, SCYL3, SDF2, SEC62, SECISBP2L, SELENOO, SENP3, SENP6, SENP7, SERP2, SESN1, SET, SETD3, SETD6, SETD7, SEZ6, SF3A3, SF3B1, SF3B2, SF3B4, SF3B6, SFRP5, SGF29, SGIP1, SGSM1, SGSM2, SGTA, SH2B1, SHPK, SIK3, SIKE1, SIMC1, SIVA1, SKI, SKIC2, SKIC8, SKP1, SLBP, SLC12A7, SLC24A2, SLC24A3, SLC24A4, SLC25A28, SLC37A4, SLC43A2, SLC44A1, SLF1, SLIT1, SLK, SLMAP, SLU7, SMAD4, SMAD6, SMAD7, SMAP1, SMAP2, SMARCB1, SMC1A, SMC4, SMDT1, SMG7, SMIM8, SMNDC1, SMOC1, SMU1, SMYD4, SND1, SNPH, SNRK, SNRPA, SNRPD1, SNRPD2, SNRPD3, SNTG1, SNX12, SNX15, SNX19, SNX2, SNX27, SNX33, SNX4, SOCS5, SON, SORBS3, SORT1, SOX10, SOX11, SPAG9, SPART, SPCS1, SPCS3, SPEN, SPICE1, SPOCK3, SPPL3, SPRY4, SPSB4, SPTBN1, SREK1, SRF, SRP14, SRP19, SRP54, SRPK1, SRPK2, SRRM1, SRRM2, SRSF4, SRSF5, SRSF7, SRSF9, SSBP3, SSH1, SSPN, SSRP1, SSUH2, ST6GAL1, ST7, STAG2, STAM, STAT3, STAU2, STC1, STC2, STIM1, STIP1, STK25, STK35, STK4, STOX2, STRBP, STUB1, STX12, STX1B, STX3, STX6, STX8, SUCO, SUGP1, SULF2, SULT4A1, SUN1, SUPT6H, SURF1, SURF2, SURF6, SUSD1, SUSD3, SV2A, SV2C, SVEP1, SVIL, SWI5, SYAP1, SYK, SYN1, SYN2, SYN3, SYNC, SYNE1, SYNM, SYNPR, SYNRG, SYPL2, SYT1, SYT16, SYT2, SYT6, SYT7, SYT9, SYTL1, SYVN1, TAB1, TACC3, TADA1, TADA2B, TADA3, TAF1, TAF11, TAF12, TAF13, TAF5, TAF6, TAF7, TAF8, TAMALIN, TANC1, TANC2, TAOK1, TAOK2, TBCA, TBCEL, TBCK, TBL2, TCEA1, TCEA3, TCIM, TCTN3, TDG, TDRD3, TENT2, TESC, TESK2, TEX2, TEX47, TF, TFCP2, TFPT, TFRC, TGDS, TGFB2, TGM2, THAP2, THOC1, THOC3, THOC5, THOC7, THYN1, TIMM21, TIPRL, TJP2, TLE4, TLK1, TLK2, TLN1, TLN2, TMA16, TMC7, TMCC1, TMCO1, TMED3, TMEM259, TMX3, TNIK, TNIP1, TNK2, TNNC1, TNPO2, TNS2, TNS3, TOB1, TOB2, TOM1, TOMM20, TOMM40, TOP2B, TOX4, TP53RK, TPCN1, TPD52L1, TPD52L2, TPMT, TPP1, TPPP3, TPR, TPST1, TPT1, TRA2B, TRAF2, TRAF3, TRAF3IP3, TRHDE, TRIM2, TRIM9, TRIO, TRMT1, TRRAP, TRUB1, TSC2, TSN, TSNAX, TSPAN2, TSR2, TTBK1, TTC14, TTC28, TTC5, TTC7B, TTC9B, TTLL3, TTPAL, TTYH3, TUBGCP4, TULP4, TUSC2, TUT7, TXLNG, TXNIP, TXNL1, TYRO3, TYW5, U2AF1, UACA, UBA3, UBAC2, UBE2C, UBE2K, UBE2O, UBE2T, UBFD1, UBL7, UBR2, UBR5, UBR7, UCHL5, UCKL1, UEVLD, UFD1, UFL1, ULK2, UNC5A, UNC5C, UNC5D, UPF1, UQCC2, URB2, URM1, USO1, USP9X, UTP11, UTP3, UVSSA, VAMP2, VAMP4, VAPB, VASH2, VAT1, VAV2, VAV3, VCAN, VDAC1, VDAC2, VGF, VGLL4, VPS18, VPS35, VPS39, VPS52, VRK1, VTI1A, VWA8, VWF, WASL, WBP1, WBP11, WBP4, WDFY3, WDR11, WDR18, WDR19, WDR26, WDR33, WDR37, WDR45, WDR47, WDR55, WDR6, WDR7, WDR77, WDR82, WEE2, WHRN, WIPF2, WIZ, WNK1, WNK3, WNT5A, WSCD1, XBP1, XIAP, XKR4, XKR5, XPR1, XRN2, XTBD1, XYLT1, YAF2, YPEL1, ZBED1, ZBED4, ZBTB1, ZC3H6, ZC4H2, ZDBF2, ZEB1, ZER1, ZFHX2, ZFHX3, ZFHX4, ZFP2, ZFP91, ZFR, ZFTRAF1, ZHX1, ZHX2, ZIC3, ZIC5, ZMAT2, ZMAT3, ZMIZ1, ZMYM2, ZNF2, ZNF24, ZZEF1

Column: 12915_2023_1761_MOESM1_ESM.xlsx-Table_S10b-Unnamed_15
Genes (367): ABCB7, ABHD4, ACADL, ACER2, ACOT4, ADCY2, ADCY7, ADCY9, ADK, AGRN, AHR, ANK1, APMAP, APOA1, ARAP3, ARSB, ASTN1, ATG12, ATN1, ATP23, ATP6V0C, AUP1, BAG5, BAZ2B, BCAM, BCAR3, BEND5, BLM, BOLA3, BRD7, BUB3, CAAP1, CABP5, CABP7, CALD1, CBLN1, CCDC88A, CCL25, CCNL1, CCPG1, CD247, CDC42, CDC42EP1, CDK19, CDK20, CDK5, CELF1, CENPT, CEP19, CEP41, CEP57, CERS1, CGNL1, CHD8, CHEK2, CHST2, CILK1, CIZ1, CLIC1, CLK2, COIL, CPNE4, CPT2, CRIP1, CRIP2, CRP, CTBP2, CTSA, CUL5, CWC27, DAAM2, DACH2, DAPK2, DCUN1D1, DDX31, DDX3X, DGKD, DGKH, DGKI, DGKZ, DHX34, DUS2, DVL3, DXO, DYSF, EBP, ECH1, EFNA5, EFR3B, EGLN1, EGR1, ENPP1, EPHB2, ERVMER34-1, ESRRB, ETV1, FARP2, FBXO8, FBXW4, FGF12, FGF13, FGFR3, FGL2, FIBIN, FICD, FIGN, FLI1, FMNL2, FOS, FOSL2, FOXQ1, FZD2, FZD3, FZD6, GALE, GALNS, GAS6, GATM, GCSH, GDPD5, GHITM, GLE1, GNAI1, GNL3L, GNPTG, GON4L, GPC3, GPC6, GPR17, GRID1, GRM3, GRM8, GSDME, HDAC8, HDC, HDDC2, HEG1, HELZ2, HINFP, HM13, HOOK1, HSD17B10, HYI, IER2, IRX3, ITM2B, JUND, KANK1, KAT5, KCMF1, KCNC4, KCNG3, KCNJ3, KCNJ8, KCTD7, KDM1B, KDM8, KEAP1, KLC1, KLF11, KLF3, LCE1B, LFNG, LGMN, LHX1, LIMD1, LMX1A, LNX2, LOXL1, LPAR1, LRBA, LZTR1, LZTS3, MANF, MAP2, MAPKAP1, MARK1, MAU2, MBD4, MCF2, MCL1, MED1, MED25, MED31, MEF2C, MEST, MLC1, MMEL1, MPDZ, MRC1, MRC2, MRI1, MSI2, MYO1B, MYO1C, NAA38, NADK, NAIF1, NALCN, NAT8, NCOA5, NDRG1, NEBL, NEK7, NFKB1, NFS1, NGRN, NHLH2, NIM1K, NLRC3, NOB1, NOC3L, NOC4L, NPR2, NPTX1, NPTX2, NPY1R, NRIP3, NRN1, NSRP1, NUB1, NUBPL, ONECUT1, OPHN1, OPN4, PANK2, PARD6B, PBX1, PCLO, PCSK7, PDE1C, PDE3A, PDE4D, PDE7A, PELI2, PHC3, PHEX, PHF6, PIGM, PIGR, PIGT, PIN4, PKP1, PLEC, PLPP2, PMCH, PNOC, PODXL, POP1, PPID, PPIG, PPIL3, PRCC, PRDM8, PSME1, PTPRB, PTPRD, PTPRF, PTPRM, PTPRS, PUS10, RAB14, RAB30, RAMP1, RBBP6, RBL2, RBM28, RBM5, RBM7, RDH14, REEP6, RELL1, RFNG, RFX3, RFX4, RGS5, RHEB, RNF141, RNF24, RO60, ROBO1, RORB, RP9, RPP25, RPS4X, RUNDC1, S100B, S1PR3, SAMD8, SCLT1, SCN2A, SCX, SENP6, SENP7, SERP2, SETD6, SFRP5, SIKE1, SKIC2, SLC12A7, SLC24A3, SLC24A4, SLC37A4, SMC4, SNPH, SNX15, SNX4, SOX11, SPART, SRF, SRP14, SRSF4, STUB1, STX3, STX8, SUCO, SUSD1, SWI5, SYNE1, SYNM, SYNPR, SYPL2, TAB1, TADA1, TAF5, TAMALIN, TENT2, TFRC, TGFB2, TLK2, TLN1, TMCC1, TMED3, TMEM259, TMX3, TNIP1, TNNC1, TOMM20, TOX4, TPD52L1, TRAF3, TRUB1, TSPAN2, TUBGCP4, TUSC2, UBR7, UEVLD, VAT1, VCAN, VDAC1, VDAC2, VGLL4, VPS39, VTI1A, VWF, WBP11, WDR19, WDR55, WIZ, XBP1, XIAP, ZBED4, ZFHX4, ZFP2, ZFR, ZFTRAF1, ZIC5
